Source: Rummagene, which extracts columns of genes from supplementary tables. Genes are given as human symbols even where the study used another organism, and not in the table's order.

Genes (94): ABI3BP, ACAN, ALPL, AQP1, AREG, B2M, BARD1, BAX, BCL2, BGN, BMP2, BMP3, BMP4, BMP6, BMP7, BRCA1, CASP3, CASP8, CAVIN1, CCN2, CCND1, CDKN1A, CHADL, CLU, COL11A1, COL12A1, COL1A1, COL2A1, COL4A1, COL5A3, COL9A2, COMP, CRTAC1, CRYAB, CSF2, CTNNB1, DCN, DMP1, EBF2, EPGN, FGF1, FGF18, FGF5, FGFR3, FN1, GDF6, GLB1, GLI3, GUSB, HAPLN1, HDGF, HGF, IBSP, IGF1, IGFBP5, MATN1, MEPE, MET, MIA, MMP13, MMP3, MYC, NODAL, OMD, PCNA, PDGFD, PHB1, PHEX, PTCH2, RPLP0, RUNX2, RUNX3, S100A1, SMOC1, SMPD3, SNAI2, SOST, SOX5, SOX9, SP7, SPARC, SPP1, TBX3, TERT, TGFA, TGFB1, TGFB2, TGFB3, TIMP2, TNF, TNFRSF11B, TNFSF11, TP53, VEGFA
Column: 12917_2022_Article_3475.nxml--Gene_ID
Caption: the literature of age-dependent variation. Details on the primer–probe sets are listed in Table **3**  Overview of TaqMan primer–probe sets used in RT-qPCR reactionsABI3BPACANALPLAQP1AREGBARD1BAXBCL2BGNBMP2BMP3BMP4BMP6BMP7BRCA1CASP3CASP8CAVIN1CCND1CDKN1ACHADLCLUCOL1A1COL2A1COL4A1COL5A3COL9A2COL11A1COL12A1COMPCRTAC1CRYABCSF2CTGFCTNNB1DCNDMP1EBF2EPGNFGF1FGF5FGF18FGFR3FN1GDF6GLB1GLI3HAPLN1HDGFHGFIBSPIGF1IGFBP5LOC100146-270LOC100146-589MATN1MEPEMETMIAMMP3MMP13MYCNODALOMDPCNAPDGFDPHBPHEXPTCH2RUNX2RUNX3S100A1SMOC1SMPD3SNAI2SOSTSOX5SOX9SP7SPARCSPP1TBX3TERTTGFATGFB1TGFB2TGFB3TIMP2TNFTNFRSF11BTNFSF11TP53VEGFAB2MGUSBRPLP0

Paper: PMC9632053
